Paper: PMC4293743
Gene lists read by software from the paper's tables and supplementary files (Rummagene). Names were converted to human gene symbols, whatever the organism studied; row order is not kept.

Column: CG-15-481.nxml--Target_gene
Caption: **1**  MicroRNAs, that change expression patterns in os-teoarthritis models and their targetsADAMTS-5Tardif et al., 2009MMP13Taganov et al., 2006Li et al., 2012TNF-αCOL2A1PRTGZIP8
Genes (5): COL2A1, SLC39A8, ADAMTS5, MMP13, PRTG
